Source: Rummagene, which extracts columns of genes from supplementary tables. Genes are given as human symbols even where the study used another organism, and not in the table's order.

Genes (5): WNT3A, ACTB, TNFRSF11B, PTGS2, PRKD1
Column: br-22-02-01896.nxml-Table_I-Gene

Genes (181): SHANK1, MTERF1, RHOBTB1, RNASEH2A, B3GNT7, ZNF227, ZDHHC21, WDR24, CCR7, NAA25, HSPA14, NCKAP1, PPP2R3A, METTL13, RFK, EDAR, PNO1, TASL, DMWD, PLA2G15, AAR2, SLC7A5, EXOG, SOAT1, GPRC5C, RASD1, POLB, IER3, SLC25A27, FKTN, ARHGAP11A, RAMP1, TGFB3, RILPL2, MAPK11, BCL2L1, SNIP1, SNRPB2, MYSM1, POGLUT1, PDS5A, DNASE1L3, C12orf57, EGFL7, STOML2, COL26A1, CXCR4, NIPA1, PHLDA2, JADE3, NDUFB11, NDUFS4, METTL5, HS3ST1, ACSL4, XKR9, PRR5L, TADA2B, DNAJC17, HLTF, GABRP, ATP5MC1, PPARG, BORCS7, HMGCR, CDK2, PGAP4, CDS1, ALKBH5, KAT8, RAVER1, BICDL1, CEBPB, ALKBH1, SLC22A3, CLDN3, AGA, DACT2, CRYBG2, BBS4, AP3S1, ZNF567, HSD3B7, TMEM267, HSP90AA1, G6PC3, NELFE, IRF6, SDC2, IMMP1L, ZNF668, CACNB3, SHQ1, PLK3, MYCBP, NUP43, SNX9, EHMT2, TMEM231, NFKBIE, SSTR5, ROR1, TRIB1, ANKK1, TLR7, XPNPEP1, RBP7, NUCLEOLIN, SPTLC3, HEATR1, SLC25A16, GTF3C6, TIMM10, BRAP, CA4, SQSTM1, TAF6L, PHLDA3, ATIC, ADRB2, DMBT1, ALG2, RASSF7, MMP15, PRKD1, PFDN1, UQCRH, ELOVL7, ZNF24, CHN2, PLGRKT, CTC1, PDCD2L, RAB3D, NME4, ALAS2, OSBPL2, MET, MRPS11, PARD6A, TAMALIN, FNIP1, CCT6A, SOX14, PIK3R4, TRAF4, LIN37, BSPRY, TMEM17, STARD10, IRF3, MARS2, HYPK, TMEM68, STC1, TIPARP, CNN1, AK5, CRIP2, MRPL9, MC1R, PHYHD1, MRPS27, MKNK1, SORBS1, SERGEF, RAMP2, AP5M1, BAG3, TOB2, TNFRSF11B, COMMD4, RSL1D1, MSTO1, PIGC, ZNF418, XRCC3, TBL2, GNG7, P2RY12, GLIPR1L1
Column: Supplementary_Data2.xlsx-Sheet1-Table_SI_Up-regulated_genes_3_h_after_LIPUS_low-intensity_pulsed_ultrasound_exposure

Genes (248): DMWD, SEC61A1, AHRR, EDN3, HEMK2, FERMT1, DDX19B, FGD6, DIPK1C, NLRP13, CYP1A1, DUSP3, PTGIS, DET1, THEMIS, PAOX, UBE2G2, ZDHHC1, IMMP1L, BHLHE41, TMEM68, HEPACAM2, STARD10, TMED5, DEPDC1B, MACC1, GFPT2, MRPS9, SIL1, PRSS1, SGCD, EXTL3, EIF1AD, UTP15, BCL2L14, SALL3, HHLA2, SERPINE1, PCMTD2, DCAF17, HTRA2, CNPY2, CFHR2, S1PR1, BSPRY, SLC22A31, KLF7, ZNF25, CIRSR, CRYL1, CLDN6, SLC35B1, EDEM1, GARNL3, RNF4, PPT1, ATP6V1A, PLXNC1, RUSC2, PXDC1, SLC39A1, FAM204A, PLXNA2, RNF146, TENT2, EXOC5, ZNF776, CDH2, TNFRSF11B, CD209, CCNP, SSBP1, EGR1, ENG, SGCB, EPHA7, NOL12, YPEL1, NOL8, LPGAT1, SLC7A5, NFXL1, SORD, TMEM250, HYAL1, NUDCD1, GCGR, ATRAID, AVEN, CRADD, RBBP8, MAP1LC3B, MICALL2, STX8, ARHGEF10, RRP8, MMP9, ABHD6, ITGAM, SETD4, UTP25, LYPD6, GRPEL1, ASH2L, CRIPT, ZCCHC4, PLK3, ZGPAT, RAB43, NAT10, GOLGA4, RAB1A, P2RX4, DNTTIP2, BAMBI, EDRF1, CENATAC, FGL2, PIGO, EVI5L, ZNF540, ALKAL2, INAVA, SSBP3, SLC34A2, WNT3A, RICTOR, DACH1, TSEN34, KDSR, OTULIN, PPT2, ATG4B, SDC2, RASA3, NPL, SENP5, BIRC2, IER3, OSBPL9, MAML2, SH3BP4, ZFYVE1, ALG9, DNAAF10, FNIP1, CFP, VAMP5, ROR1, EDN2, ATG4A, KCNJ2, TGFBR3, RABEP1, EPGN, MARVELD2, MTHFD2, ARRDC3, DCLRE1C, ADAMTS15, TASP1, RIF1, HECTD4, PUS1, RFNG, EXOG, WNT7A, POLR3B, SVBP, GRB7, SPNS3, GLIPR1L1, MXD1, ZNF750, ASGR2, CACNA2D1, CIAO2B, KCNJ5, RCAN1, AFF2, CDC123, VSIR, ANAPC7, DPP10, PEX3, PLK2, PPP2R3A, TAF5, SDF4, PEX5, TOP2B, USP24, SLC33A1, HS6ST2, INO80E, ERLIN1, ZNF558, EIF2B1, EGR3, ELOVL7, DDX56, EN1, RNF222, ADCY6, SLC16A6, UXS1, ABHD11, CRYBG2, ZNF425, ZFP41, ATG4C, NDUFAF4, ITGA3, TLN2, MN1, TWIST2, MBD1, ZNF225, MICAL2, DDX10, PDAP1, DHPS, MITD1, EI24, RBFA, IRF6, TMEM101, DCUN1D2, SURF6, SULF1, ATP6AP2, HEATR1, SPON2, EMP3, ANKK1, GLE1, HINFP, SKAP2, UBASH3B, KIN, LYSMD4, TRMT11, FBXO25, PCK2, OPA1, USP43, FOSL1, RAB11FIP3
Column: Supplementary_Data3.xlsx-Sheet1-Table_SII_Up-regulated_genes_6_h_after_LIPUS_low-intensity_pulsed_ultrasound_exposure

Genes (310): CCT6A, PTPMT1, KYNU, INO80C, NDUFA6, TMEM138, PTGDR2, RNPS1, BUD23, ALYREF, ZNF511, SRSF7, SASS6, AACS, PLK2, WDR83OS, RTN4, PRELID3B, CDYL, YRDC, ALG6, TXLNA, BORA, PNPLA3, CMSS1, NARS1, TSPAN13, PSMB5, YTHDC2, NUP54, DOK1, GOLT1B, REXO5, HOMER2, MLF1, ALAS2, MARS2, PSMD13, DNM1L, NOL10, MED30, PLEKHG6, PPP1R35, SERP1, CWC27, FDFT1, NSUN2, LNX2, IPO11, SPG11, CHST6, HGFAC, INSIG2, CNOT8, GUCA1A, OGFOD3, TRIAP1, KLHL3, HTD2, NAB2, GPKOW, BICDL1, AKIRIN1, CCNDBP1, G3BP1, TOMM34, ARL2BP, CDH3, SELENOF, BABAM2, BYSL, TSR3, PDF, RRP15, SSRP1, MPHOSPH10, CP, CCNYL1, TRPM5, GTF3C1, OVCA2, NBL1, MRPL43, DCUN1D3, PGK1, PSMD14, CDIP1, JMJD4, HCCS, RHOF, RINT1, TSEN34, AIFM3, SBDS, CCDC97, NUP35, EIF2A, PMPCB, UFM1, AGGF1, CYYR1, MTOR, DNAJC15, SULT6B1, SMARCA5, METTL1, ALG14, KLHL8, MBD4, MRPL40, UQCC2, PSMC3, EXOSC6, FBL, STIP1, GRWD1, ATP5F1D, SIRT7, TBCC, EED, HPF1, WDR77, PLAAT1, CCDC18, RAB13, ARL4A, ADGRG3, LRRC42, NUFIP1, TG, INTS15, SELENOI, AP3M1, GFM1, TMEM17, PES1, CASP9, BOP1, AKR7A2, HSPA8, ZNF185, GLRX, RAD51C, RUVBL2, ACY1, P2RX5, VWA7, YDJC, ZDHHC21, GTF2A2, SETD6, GPRC5C, RBM48, RCL1, TIMM17A, WNT3, STX10, RRP9, FGF18, NOC2L, ICE2, SCN3B, KLHL7, TGM1, HYPK, COA1, TMEM240, TMED5, SLX9, SLC5A10, NOP14, EVPL, GRHL3, SLC35E2B, NSFL1C, GTF2B, EXOSC3, ARL11, MTX1, TP53RK, LPAR3, GATD3, MRPS9, ADO, PCSK7, FASTKD2, LDHA, ELOVL7, NDUFB2, DDA1, RCC1L, FIBCD1, ARPC5L, ATAD3A, LCLAT1, CPNE2, PDAP1, HNRNPD, GZMB, RAB25, CFAP410, IER3, POLR3F, GALE, FJX1, CHCHD2, MED21, IGBP1, ARHGAP9, CDV3, RPF2, TDP1, PPL, CRYAB, SRSF3, TBCK, CIAO1, MRPL15, NDUFAF2, TMEM256, GFPT2, TAF10, GMDS, PHAX, ARL9, DTX3, DEPDC1B, CDK2AP1, PGAM1, FAM241A, COQ9, SNRPB2, FRA10AC1, BAIAP2L1, GFM2, ENTPD6, ATP1A1, HIP1R, MATK, CDC26, MINDY3, RAC2, MOB3A, GIPC1, SOSTDC1, LYRM1, PDZRN3, EXOSC2, POFUT4, ZNF552, WDR83, ZBTB6, NANP, GALNT6, URB2, LSM5, NOP56, SPTLC3, DNAJC24, COPS8, HECW1, PSMG1, TBL3, WDR55, TOMM40, SDF2L1, AP1S3, ZNHIT3, PRPS1, QTGAL, MORN4, GCA, CHRD, HSD17B7, WBP4, ATIC, TAF15, EIF5, PRPF38B, PEF1, GOLPH3L, PCID2, WDR54, GK3, EMC3, CDKN1A, ANKMY1, PGD, ZNF705D, PTRH1, LLGL2, PLRG1, BOLA1, SLC35F1, MMAA, HACD3, PTGS2, LIPG, PITPNA, RAB27A, VMP1, NVL, RBM45, TMEM68, CHTOP, PCSK9, CYSLTR1, DGKI, BIN2, NOP53
Column: Supplementary_Data4.xlsx-Sheet1-Table_SIII_Up-regulated_genes_24_h_after_LIPUS_low-intensity_pulsed_ultrasound_exposure

Genes (164): GDA, CHCHD3, SRRD, ZNF333, MCM6, ADORA1, SFXN5, TMEM63C, PPIL2, TRIM50, GALNT4, BOLA3, AP5S1, HID1, WDSUB1, CTDP1, KRTCAP3, SEPSECS, AGMO, PIGF, SPICE1, RBM18, NISCH, CD226, ABITRAM, PARP9, CEP162, VPS45, EXOC1, REV3L, NCAPG, PIGB, TMEM235, ELOVL5, DMAP1, BLOC1S4, B3GAT1, VPS52, CD79A, CDIN1, MUSK, KLHDC1, EPPK1, FHOD1, CCDC142, ZNF862, DDHD2, PCNP, TIMELESS, CORO1B, KCNQ5, SCGN, KLC2, GRK5, XKR8, RHBDL2, NBN, MCMBP, UNC13A, GLIPR2, RAB6B, SLC22A17, ECD, SLC30A5, MUC2, TOR1B, SORCS1, CARD19, KRT20, RFX3, BNIP3, NPTN, MTMR9, CDKL1, PITPNC1, EXTL2, CYP27A1, CPNE8, TRAPPC13, ATRAID, SLC9A8, TAF7, RMC1, COMMD9, BTN1A1, NGRN, SPR, PANK1, GZMA, RYR1, ASB5, ELAPOR1, GALT, OTUD6B, BAG2, PSD, KCNG3, STK35, MAPK13, TMEM97, NME6, PRXL2C, HUS1, EXOC6, ZNF471, ASB13, TMPRSS2, SLC7A2, ARHGEF15, DEF8, CSPG5, ZG16, OGFR, SCYL3, C1QL2, DCAF6, TBC1D23, GPR151, MLIP, PIK3AP1, MASTL, DCLRE1C, PTPRB, SNX15, MPPE1, ZMYM4, MPV17L, BRF2, VCAM1, DCUN1D1, ALG6, DNAI4, EPHX4, SPATA13, EPG5, RP9, ADGRG6, HABP4, STN1, STXBP3, GIN1, KATNBL1, RNF169, MKI67, KRT222, INO80C, TINF2, ZBTB5, WIZ, ECHDC3, MPO, WRNIP1, MSMO1, NLRX1, PYCR3, UGT2A1, ERBB4, CASP3, WNT3, EXOC3L1, KMT2A, ADGRG5, TAF1, TRMT5
Column: Supplementary_Data5.xlsx-Sheet1-Table_SIV_Down-regulated_genes_3_h_after_LIPUS_low-intensity_pulsed_ultrasound_exposure

Genes (325): PIN1, ADGRG2, CWF19L1, RNF19A, HERC1, ANKRD33B, POLA2, SLC46A3, PITPNC1, MACIR, TBC1D10B, EP300, DHRS13, KIAA2013, RBBP8NL, FBF1, AGBL5, STRN, TMEM238, GDA, SH3RF2, ERCC3, RAB23, MTPN, FKTN, KLF8, BTC, SERPINA10, RNF169, TLE4, IL17REL, LRRC8E, ZFAT, SRPK2, GPATCH8, MIDEAS, DPF3, TMED4, CD2BP2, OVOL1, ERG, KCNK3, SRSF1, ATG4D, TMEM64, KDM1B, TMEM164, TSC2, SLC25A37, TMEM132E, OARD1, PHKB, RNMT, PQBP1, VCPIP1, TFR2, NFKBIA, DSE, NUP54, ZNF628, SEPHS1, POLD1, NFKBIZ, CLDN8, ADAMTS5, DAGLB, LRRK1, COBLL1, IGF2BP2, SH3TC2, ARHGEF38, ZNF567, NTPCR, TFPI2, RABGGTA, MEX3A, MBOAT2, CAPN9, ARL4C, TTC14, AIFM1, SLC25A34, TAF2, SOX9, SOWAHB, NUAK2, SLIT1, ZNF732, RAB11FIP5, SNED1, FEM1A, PAPOLB, BNIPL, BCL9, TMC4, ABCB10, TMEM54, DGKH, EML6, IMMP2L, CYSLTR1, PHTF2, ZNF112, ARFIP2, MSRA, SSC5D, VWF, KLHDC1, STXBP5, CD163, SPATA13, SPART, SAMHD1, CD6, DZIP1L, NDUFA6, METTL26, AP5M1, FNTB, TPRG1L, CNFN, RAD51C, DGKA, GRAMD1A, GGT7, CNST, ARHGEF16, SRD5A3, WDR91, TNIP2, DUS4L, CAPN1, RGS22, NEB, IDH1, SLC25A23, EPC1, TNFAIP3, MCM6, TEPSIN, SAFB, TRIM37, NIPSNAP2, ASB13, CAPN5, MMD, WDR11, HNRNPUL1, OSR1, WDR77, CLCN2, ARID2, KHDC4, CELF2, ADARB1, NFYA, SPG11, FHDC1, ESRP1, HMCN1, SSU72, ATAT1, MTMR4, ZBTB8A, PCF11, AZGP1, POU6F1, SLC16A2, ST8SIA1, MVP, LEO1, ATM, PLEK, LNX1, ADRA2A, DAPK3, MICU1, PNPLA2, CCDC88C, FAM169A, MTRES1, XRCC5, ELF4, CPEB4, NOX4, HOMEZ, CCDC88B, FKBP5, ZBTB34, NDUFC2, AKT2, FHIP1A, KMT2E, PIDD1, GBP2, SIAE, PCDHGA8, CACNA1B, RBM10, HDAC11, PHC3, KHNYN, NEU1, KMT2C, DEPDC5, MACROH2A1, PLEKHG7, GALNT18, CCDC127, BICRA, TXNL4B, LYSMD2, KIAA0408, SLC25A28, SLC12A1, SLC66A2, ILKAP, LRATD1, MLLT10, MEGF6, GMEB1, BCKDHB, DHRS7, SFT2D2, SLC33A2, USP53, EIF2AK4, IL20RB, UGT2A1, BRDT, MIPOL1, DENND2C, CTDP1, ZBTB7B, MAMLD1, CASZ1, RUNX1, MBD5, FZD7, LONP2, MBOAT1, HAUS2, GRAMD2B, ETV6, NCOA1, PIGW, ECHDC2, ANO8, DAB2IP, GRK5, CC2D1A, RFX3, FEM1B, AVIL, PARD3, KRT8, ZNF24, BFAR, AUH, SLC25A14, GALNT8, PCDH17, WFS1, CPVL, CYP27A1, CAST, EOLA1, NOS2, NCOR2, TLCD2, PI4KA, ACP7, DHTKD1, FAM53B, CYP4F3, CLDN10, CCDC138, HYCC1, ACSL6, ALKBH5, SCUBE2, ATG2B, AMOT, NAB1, SCAPER, KBTBD11, PRKAR2A, PDK1, KLC2, PNN, SIK2, EVC2, RFX2, NDUFB4, LARP6, OSTN, B4GALT5, BICC1, RENBP, CASP6, CCNL2, SLC15A1, TSPAN15, TMEM175, TMPRSS2, GSK3A, FBXO9, ACACB, G3BP2, GPR4, ZBTB7A, MRPS7, TBC1D8, DMAP1, CEBPD, TMEM187, XIAP, VASP, TGOLN2, ASAP3, DLG5, BRAF, RELCH, DYRK1B, CACNG4
Column: Supplementary_Data6.xlsx-Sheet1-Table_SV_Down-regulated_genes_6_h_after_LIPUS_low-intensity_pulsed_ultrasound_exposure

Genes (260): EFS, BRWD1, MTX3, OARD1, LINGO1, GGT1, PIBF1, CAMKK2, MIS18BP1, KCNH5, STOX1, ARID4B, USP20, CLN6, GPR18, CHD3, MDM2, CHMP4B, GPR137C, CLCN7, FMN1, SARAF, PTGIR, ZMYM4, ACER2, SBF2, HEBP1, ABCA2, GLIPR2, SLC16A2, RORB, TCF25, PNMA1, PREX1, MCC, AHNAK, SH3GL3, PPM1D, KPNA5, SENP7, MIPOL1, RNF225, UBASH3B, ZNF518B, FAM120A, NHLRC3, APBA3, ZNF658, SLC22A13, GABBR1, STIM1, TRIM46, ZG16, NDFIP1, CACNG6, KIF16B, DACH2, PTPRD, HDAC11, IDS, DPEP3, IRAG1, KMT2D, POGLUT3, TNFAIP1, MN1, KLHL42, FBXL2, ARHGEF7, CDC14B, GBF1, FLRT2, EDA2R, TMX4, CHST3, GON4L, TMEM59L, ABO, MMP17, ZC3H11A, CDK15, NLRP14, CEP128, UACA, MAP4K2, ZNF469, SPIN1, USP31, SIAE, CDH6, ACTN2, KIAA0513, OGA, LIPE, TGOLN2, ANKH, BEND5, RCOR3, HPS1, BTNL8, ADGRB1, EPB41L1, NXPE3, PARD3, IL20RB, ATP8A2, AMMECR1, FGD4, TBC1D31, ADD1, PADI4, L1TD1, MTMR2, ARHGAP31, PARP3, GNAL, FAM117B, SLC5A3, ACTL6B, ACACB, PIP5K1B, ABTB1, NT5C2, CRYBG1, PDE8B, TRHDE, RING1, ARHGEF10L, SCIN, ENOSF1, LIN37, ATOSB, STS, LHX2, KMT2B, PITPNM2, ARMC9, ACAD11, E2F6, NEXMIF, DEDD2, HS3ST3B1, UBE2F, HYCC2, ZBTB16, RBM10, ACOX3, TRIM32, FAM222A, SRRM1, PTPRH, DOP1B, GPM6B, CNTN1, DGKA, NUF2, MAP3K12, TEF, RAB38, GRIP1, WWC2, IPO8, BPTF, PABIR3, PPFIA2, SEMA4G, UHMK1, MAMLD1, LRRC57, VPS13C, TMEM169, GLT1D1, LRFN5, ALOX12, RHOBTB3, RABL2B, B9D1, CCAR1, CAST, ATP2B2, LMCD1, PDK3, LLGL1, SCARF1, SPSB3, VAPB, POU2F1, LRSAM1, TTC14, ANO7, DLG1, MMD2, TMEM187, USP6NL, PPP2R1A, DHX8, RRAGD, RBL2, DVL1, NEK8, SYNE1, SPNS3, KMT5B, SLX4, IFFO2, MASP1, SPHKAP, TMEM8B, SRPK1, TRIM35, BTC, ZNF571, DYNC1LI1, XPC, RAPH1, TENT5C, GDAP1, ZNF157, DGCR2, SFI1, CLIP4, PHC2, PCMTD1, NFAT5, PTCHD3, EIF4ENIF1, ZNF732, ADAM29, SH3GL1, LMO2, EBF3, LRRN1, MSS51, HMCN1, SLC9B2, GNPAT, USP13, EPHX4, TESK2, EVI5L, NEURL1, DCAF11, TBC1D9, ITPRID1, SLC31A2, PAPOLB, TMEM150C, KIF13A, LRP1B, FBXO21, TMEM267, POGZ, PNPLA4, PKP4, ERBB3, PIK3R2, GNAQ, PLLP, MCM9, RELCH
Column: Supplementary_Data7.xlsx-Sheet1-Table_SVI_Down-regulated_genes_24_h_after_LIPUS_low-intensity_pulsed_ultrasound_exposure

Paper: PMC11621920
